Paper: PMC8645845
Gene lists read by software from the paper's tables and supplementary files (Rummagene). Names were converted to human gene symbols, whatever the organism studied; row order is not kept.

Column: fcell-09-764313.nxml--Unnamed_2
Caption: been reported that several oncogenic or tumor suppressive miRNAs are involved in 5-FU resistance (**Table 2**)  MicroRNAs (miRNAs) and 5-FU resistance in esophageal cancerPTENDKK2–PSEN1KRASP-gp, Bcl-2, Bax, cyclin D1, P27Stathmin 1OPA1, TFAM, LAMP2, APIP, XIAP, BIRC5, NRF2TYMSCBL-BABCC3ERBB2REV3LFBXO31Id-1
Genes (9): ABCC3, DKK2, ERBB2, FBXO31, KRAS, PSEN1, PTEN, REV3L, TYMS
